Paper: PMC10147831
Gene lists read by software from the paper's tables and supplementary files (Rummagene). Names were converted to human gene symbols, whatever the organism studied; row order is not kept.

Column: mmc2.xlsx-Summary-Kinase_Profiling_Report_for
Caption: CHIR99021, although both compounds showed identical target selectivity profiles (Figures S1A, and S1B and **Table S1**)  Table S1. HotSpot kinase assay comparing CHIR99021 with CHIR98014 and SU5402 with PD173074Note that the WNT agonist CHIR98014 is more potent than CHIR99021. Similarly, PD173074 is more potent and more selective than SU5402 in inhibiting FGFR 1/2/3. See also Figure S1
Genes (204): ROCK1 MAP2K5 EPHB4 NEK5 EPHB3 CLK1 GRK5 STK16 MAP3K3 FGFR3 MAPK10 ULK1 RPS6KA1 BRSK2 CAMKK1 LYN EPHA4 PIM1 TLK1 SRPK1 LATS2 NEK4 MAST3 FLT3 PASK RPS6KA3 FGFR4 ULK3 EPHA3 MAPKAPK2 HIPK4 RPS6KA2 DCLK2 RET CAMK4 EPHA5 EGFR CSF1R ROCK2 MYLK3 WEE1 NEK11 CHEK2 NIM1K PAK6 TLK2 SIK3 VRK1 PRKX MAP2K7 HIPK3 BMPR2 PLK2 BTK TGFBR2 GRK7 PAK3 DCLK1 PIM2 DYRK1B NTRK2 MARK4 CDC42BPG DYRK2 RIPK2 GRK1 MARK1 KSR2 HIPK1 CLK4 JAK1 LIMK2 LIMK1 BLK GRK2 RAF1 MAPKAPK3 MAP3K6 PAK5 CSK TESK2 WNK3 SBK1 ITK ZAP70 DAPK2 PLK1 ABL1 DYRK3 IRAK1 DMPK TSSK2 NEK2 MAP2K3 TYK2 PAK2 MAPK9 MASTL MARK3 HCK STK33 ARAF FER MAP3K21 SRPK2 SNRK CHEK1 RIPK3 EPHA7 STK11 GRK3 DDR1 JAK3 EPHA2 TESK1 TTBK1 ALK SGK2 NEK6 AKT2 IGF1R FGFR2 AKT3 MKNK2 TAOK1 DSTYK TTBK2 SRMS MYLK4 FGFR1 MAK TNIK NEK7 TXK EPHA8 NEK8 PTK6 BRSK1 NEK3 RIPK4 FGR MAPK3 IRAK4 PIM3 CSNK1G2 MAP2K1 JAK2 MAP2K4 PLK3 LCK FYN EPHA1 WNK1 DYRK4 PAK4 SYK PTK2B CLK3 GRK4 NLK CAMKK2 STK26 GRK6 LRRK2 MELK MAP2K2 SGK1 RPS6KA6 PKMYT1 MUSK AKT1 TBK1 MAP3K2 PAK1 NTRK1 PEAK1 EPHA6 NTRK3 DAPK1 BRAF LATS1 INSR CLK2 ULK2 MAP2K6 VRK2 TEC SIK1 EPHB1 TNK2 MAPK8 NEK1 EPHB2 HIPK2 WNK2 KSR1 NEK9 DDR2 MAP3K1 SIK2 TNK1 MKNK1 MYO3A AXL

Column: mmc4.xlsx-Antibodies-Primary_Antibody
Caption: Table S3. List of primary and secondary antibodies used in this study
Genes (18): MPZ TRPA1 SOX10 NTRK1 FAAH POU4F1 VIM TRPV1 RET P2RX3 NTRK2 PVALB RUNX1 ISL1 POMC CADPS2 NTRK3 S100B
